Paper: PMC12501470
Source: Rummagene, which extracts columns of genes from supplementary tables. Genes are given as human symbols even where the study used another organism, and not in the table's order.

Column: fimmu-16-1664468.nxml-Table_3-Log2FC
Genes (27): TMSB10, FGG, VPS28, LTF, NUCKS1, C4BPA, POLR2A, MAGOH, MAP1LC3B2, NNMT, FN1, PNP, C4A, PLTP, CYP4X1, GSN, RRBP1, A2M, NDUFB8, TARBP1, UBL5, NCDN, RPL7L1, SERPINC1, ITIH3, RPS29, GMNN

Column: Table1.xlsx-Table_S1-Unnamed_9
Genes (1318): SLC25A22, YLPM1, POLR2J, MCOLN3, TUBB, PPP1R14B, FUS, NUP210, CLPTM1, WDR33, CDC27, TFG, AKAP8, MRPL13, TPMT, RBMX, AP2A1, CHLSN, RCN2, GSTZ1, TIMM50, COL12A1, NADK2, DAZAP1, RPS3, HDGFL3, RADX, UROD, EIF4A3, RPL28, NUP85, DLST, AMOT, BYSL, APOM, NRP1, RTF1, MPDU1, APEH, RPS14, NACC1, SERPIND1, ALB, APOB, LSM3, HOXC10, HSBP1, TM9SF2, HNRNPUL2, HUWE1, DNAJC9, ZFR, LNPK, IMMT, PRDX3, NOL9, C4A, GHITM, HNRNPA0, DIMT1, GNL3, AK3, AP2A2, IDI1, HNRNPA2B1, JPT2, SH3GLB1, APOC2, HSPB1, TXNL4A, POLR2A, AUH, DDX6, TK1, EIF4A2, HNRNPAB, NAMPT, GPX8, RAB13, KAT6A, NDUFS5, PPAN, SYNCRIP, GSK3A, RAB5A, MRPL20, ALKBH5, ENY2, TXNDC9, STRN, DHX36, RPL23, LSM1, IFT27, BRIX1, ATP1A1, MESD, NDUFAF3, PPIE, GMNN, ACAT1, SMARCC1, RTN3, ATP5MF, EDF1, COX5A, TOR1A, ARL8A, S100A7, SDHA, ARL6IP1, RP2, POLD2, POSTN, RBM4, SDF4, TMSB4X, ASXL1, PREB, PES1, RPS27L, ESYT1, NUP35, BRD4, CHCHD3, RPL5, OSBPL11, MRPL41, KDM5B, NDUFS8, PPP4R2, ATP6V1F, RNF20, NAPA, GNAI2, HDAC1, TRABD, RAB9A, ERGIC3, HSD17B12, NOMO3, COL6A1, TIAL1, VCL, PEX14, CKS2, LAMTOR2, SKIC2, CUL3, EMC2, MORF4L1, NDUFB7, SERF2, RAB6B, YTHDC2, STRAP, NCAPD2, RPL38, PNP, COA4, ATP5F1B, DERL1, USP11, ITIH5, RSL1D1, RAB3GAP2, TECR, NNT, MYBBP1A, POLR2E, TLE3, APPL1, FTSJ3, CUTA, UQCRC1, NPC2, PBK, MSH3, TUBA1C, COMP, DNMT1, PLOD3, RACK1, RBM14, PSMG3, CIAPIN1, WDHD1, ACTR1A, UQCRC2, KRT9, PDCD11, TF, RPL8, LARP1, APOA4, RRAGC, DNAJC19, CDK6, NT5C2, TXN2, RPAP3, SPCS3, FERMT2, GNPNAT1, HM13, TOR1AIP2, YY1, G3BP1, DAPK3, NOC3L, ITGB1, CNN3, HABP2, C1QBP, MRPL15, KRI1, SMNDC1, PRC1, AFG3L2, MAD2L1, RPL18A, CLVS2, MRPL3, HADHB, ERLIN2, SNF8, F13B, NACA, CPD, GPD2, UNC119B, CREB1, TMEM123, DDX3X, POLR2G, TUBA1B, SLC33A1, FGG, UQCRH, MRPL24, JUN, GOLIM4, CWC27, GRB2, SERPINH1, ATP5ME, UBE2C, SCAF4, HYPK, SUGP2, HNRNPD, DPYSL3, NDUFA9, H2AC21, GLRX5, CLUH, ALDH5A1, MTX1, ATP5F1D, OGA, TMEM263, SUPT6H, RPL13, PCYOX1, CKAP2, KIF22, SLC38A2, RPS5, SSBP1, RPA3, NFU1, MOB1A, DNAAF5, APMAP, LUC7L3, TMCO1, LIMA1, JPT1, LMNA, ANLN, NAGA, CWF19L1, CSDE1, ATP5PB, MRPS25, LAMTOR1, RIMBP3C, HARS1, NAT14, VMA21, UQCRFS1, TRAPPC3, PTBP1, TBC1D4, PDHX, NFYC, PZP, F5, ARL2, SNCA, ABRACL, CSNK2A2, ERP44, SEC11A, CYB5B, CCDC22, SEPTIN10, MOB4, TUBB1, BUB3, NOL7, MRPL18, USP39, SMARCE1, CNOT2, ILKAP, SON, PSPC1, AHSG, LAMP1, PRAF2, PLOD2, CA8, DLGAP5, TPD52L2, RTL8C, CDK5RAP3, RRM1, SEC61G, MOGS, TMEM192, GCSH, PEX19, MT-ND2, DDT, RPS13, A2M, CNBP, ADD3, SLC35A4, SFXN1, TSG101, ANXA5, PDIA6, CDCA8, COX14, NEMF, RPL10, HNRNPDL, NONO, STX7, DYNLRB1, CASP3, SRPK1, TMX1, MRPL12, LSM14A, RPS16, LMAN1, ATP1B3, UCK2, COX6C, KIF5C, NDUFB8, MKRN2, ATP6V1D, WBP2, FMR1, SAP30BP, MED29, STK26, CNN2, SLC25A4, TMED7, CLEC3B, UBE2T, QTRT1, NUP62, ERO1A, STMN1, CDIPT, UPF1, TMEM70, NEFL, OSTC, PLOD1, CRY2, YTHDF3, PRKCSH, TYMS, PDCD4, FLOT1, RPS9, AFP, SAR1B, PROS1, CELF1, DPT, ECH1, GSN, BCAT2, SS18, NDUFAB1, CHMP1A, BRD2, RPL4, THBS1, RBM5, IPO8, YBX3, ENAH, HMOX2, NDUFA5, GSPT2, CC2D1A, ARID1A, MTA2, SERPINF2, UBAP2L, GOLPH3, NDRG3, CARS2, FTH1, MT-CO2, STT3B, MKI67, MTX2, RPS21, STAU1, UBR5, DPYSL5, TPM1, HNRNPUL1, CNPY2, DNAJC13, RPL34, H2AC4, RPL31, NCBP3, PDIA4, LBR, FAIM, PHB2, LAMTOR5, LRBA, CCDC6, ANP32A, RPL22, ALDOC, M6PR, DNAJB11, AQR, RBM28, DYNLL2, PAK4, CDK4, SPEN, RCN1, ENOPH1, PI4K2A, PCM1, PWP1, ATP5MJ, SOD2, FN1, C11orf98, MBD3, RPS12, ATP6V0A1, CMAS, MRPS2, RPS10, CUL4A, RIF1, HBA1, BPNT2, CYCS, UNC80, PAPPA, BAG3, UFM1, POLR2B, HACL2, RO60, SEC63, ANXA4, TLN1, TRANK1, HNRNPLL, IGLL5, DCUN1D5, PNN, CAB39, RRS1, RRP12, RPL30, NDUFA11, CAPRIN1, CYFIP1, EMC7, NDUFB3, DNPH1, UBE2E1, ROMO1, TSR1, VIM, NUCB1, SYNJ2BP, IER3IP1, TMEM33, IVD, MRPL27, CPSF6, ABHD10, HSPE1, RPL24, RPS7, UBQLN2, NDUFB11, NNMT, TMSB10, CCNB1, GNB1, ANKRD30BL, MT-ND4, FAU, CFH, ITIH1, RBPJ, GLUD1, RPS24, TRIR, YTHDC1, RBBP5, NAA50, AGK, HIKESHI, RHOT2, NUP153, C8orf33, ZMAT2, COX5B, HDAC2, TFAM, GANAB, CIP2A, DCAF7, DUS3L, TMED2, SDCBP, CYB5R1, C9, HSPD1, TOMM40, DBR1, SLC25A1, RPS2, MT2A, DERA, SPTBN1, SDHB, CYB5R3, CEBPZ, CYC1, ELMOD2, UTP18, LUM, MT-ND5, RANGAP1, TIMCC, BCKDHA, HSPG2, RPL35A, POLR2C, SUB1, H4C1, PHB1, FKBP10, LRPAP1, HK1, MTCH1, AHSA1, WDR36, NDUFS3, DRG1, MRPL37, CCDC12, CFAP100, DLD, AP2S1, RPL6, RPN2, NDUFV2, GLS, DEFA1, FBXL5, NT5DC1, SF1, DDOST, OAT, RPL37A, RPL7, TOMM22, SEC61A1, RAP1B, SNAPIN, TPX2, TRAPPC5, THOC3, UQCRQ, EPN1, RRP15, GBF1, LAMP2, IRAK1, SLC25A5, NUDCD3, MMUT, TACC3, H1-10, MICOS10, WDR48, RPL21, MPP1, DECR1, NDUFB10, PUM1, FTL, ASH2L, RPL15, SLC25A12, RPS23, WRAP73, KDELR1, ILK, ZNF326, KAT2A, RRP1, NDUFC2-KCTD14, MYO3A, TMOD2, RAP1GDS1, ASMTL, ATP13A1, LIMS1, DDX47, TWF1, ISYNA1, PCNP, INCENP, MARCKS, EXOSC1, CIRBP, TOP2A, TM9SF3, APOC3, ATP5PO, AIMP2, HYOU1, ATP5MG, ZYX, SEC62, BCAP31, KRT6A, BOP1, SCPEP1, TMA16, NDUFA12, EMC6, RPL23A, DDX41, MRPL17, NOP14, QKI, RPL18, KRT10, NACA2, KIFC1, COX7C, CAPN1, NFKBIL1, MBOAT7, IGF2R, QRICH1, KCTD12, SF3B2, TST, MLEC, TM9SF4, CISD1, TRMT112, MRPL23, DDAH2, PSMF1, SLC25A11, HMGN1, MRPL22, EPPK1, ATP6V0C, TAX1BP3, LRRFIP2, PLD3, H1-2, RPL3, OMD, ECI1, MRPL58, CBFA2T2, COLGALT1, CERS2, APOE, ACOX1, WASF2, AMBP, ZNF207, AIFM1, UBE2N, COMMD4, TBCD, SNX12, ATP5PF, MT-ATP6, MRPS15, KIFBP, TMEM65, RPS27, TXLNA, NPLOC4, GTF2A1, RPL32, RPS19, MRPL47, THBS4, HIRIP3, PRRC1, FKBP11, EIF4E2, WDR11, CEP43, FDFT1, DYNC1LI2, ITIH2, THOC7, BRD3, FDXR, HEXIM1, CYB5A, KIF2C, TUBA4A, MRPS10, CDC23, NUDT21, APOH, EMC1, AFM, TUBB2B, HGS, FXN, PLXNA2, DST, ATP1B1, MAPK1IP1L, ELOC, CD81, TOMM5, PPP3CA, CLASP1, RRAS2, HSDL1, POLR2L, SYPL1, ARFIP2, EIF2B2, SRP14, SLC7A5, SSR3, ATOX1, SCO1, GCA, NELFE, ATXN10, ATP5PD, TMED5, ANXA3, PAK2, HDLBP, TPM4, AAMP, NHERF1, SLC3A2, LETM1, GRPEL1, TMEM97, RPL10A, LMAN2, FAHD1, MTCH2, ROCK2, DNASE2, RPS3A, CRTAP, NDUFB6, SLC25A24, CCDC102B, DHCR7, EMC3, RPS29, ANXA11, RPS27A, DIABLO, TIMM23, NIT2, GALNT7, DHX38, SSNA1, MAPRE2, SFPQ, THEM6, DAD1, DAP3, ZNF706, PLTP, C5, IRGQ, PABPN1, SERPINC1, MAPK14, SNX3, IRF2BPL, FER, TMEM43, HDDC2, NME3, NDC1, TOP1MT, AHNAK, YTHDF2, RPS26, KRT6B, UBE2K, DSTN, COPS8, PRRC2C, CARHSP1, TOMM6, AURKA, CZIB, SAE1, MINDY3, PPP4C, MTFP1, EIF2B5, VPS28, HIBADH, MCRIP1, SLC25A10, RDH14, POR, STK3, NEK9, VDAC2, SET, TMEM109, PGRMC1, OGN, ABCD3, NFIB, RPS15A, LTF, ME2, STOML2, MTA1, PYM1, DUSP3, HSPA6, KRT2, SEC24A, ASNS, TUBB2A, H1-1, KPNA2, PDE6D, RPL14, KRT13, GNS, MRPL44, FHIP2B, HBD, ADD1, CYP4X1, FXR1, CALR, SLC25A13, PIR, HBE1, RPL11, SRP9, GCN1, P4HA1, POLD1, TMEM11, CALU, PDIA3, TRAPPC1, PDCD6, HADH, SCARB2, UBA2, SEPTIN2, EIF2A, ANXA2, ACAD11, RPL13A, DESI1, FGB, PLBD2, SF3B5, NDUFB4, NDUFB9, UBA3, TAF15, TMEM258, SUMO2, SLC25A6, PAPOLA, IDH3G, GGH, RABGGTB, COX4I1, KIF11, SGTB, MT-ND3, CRNKL1, SERBP1, PRKCI, HGH1, EXOSC2, TARBP1, LARP4B, GATAD2A, LLPH, COPS7A, DHFR, IDH3A, RBFOX2, RPL36A, GBE1, NXT2, RRBP1, RPS25, SNAP29, NUP43, RPS8, NOLC1, ATXN2, LTV1, SLC12A6, RSU1, KRT14, KRT5, HMGA1, ZMPSTE24, CEPT1, ATXN7L3B, VBP1, ANP32E, CLEC11A, TUBB6, RPL29, ACTG1, ABCF3, MAP4, RAC1, HNRNPR, CPVL, SERPING1, LCAT, F10, HACD3, MRPL57, LASP1, C19orf53, RPS15, BTF3, SPCS1, PWP2, VTN, RBM25, GLUL, SEPTIN9, RPS4X, CCDC134, EIF5, STAG2, OCIAD1, ITIH3, TSC22D2, GMPPB, SCO2, SLC16A1, RRM2, SCML2, RPL27A, GALNT2, TMED1, PPP2R5A, SSR4, MCU, VDAC3, CUL1, HSPA5, POTEF, RPL7L1, CPNE3, TMED9, APOA1, MRPL2, SERPINF1, TIA1, PPP1R8, RPL27, RPL26, ITGB6, ETFDH, DHX16, SSR1, RNF2, CNIH4, NIPSNAP3A, G3BP2, CKAP4, JAGN1, PCID2, MIEN1, EIF1, TIMM8B, TATDN1, ERP29, F2, NDUFS1, POLR1B, RPL36, UTS2, TXNDC5, NAA25, ARAF, RPS18, SAMM50, C3, PDCL3, CMBL, ADI1, PIGU, SLC25A3, PGRMC2, PDAP1, UBE2O, NOP16, RPS28, GTPBP4, OGDH, SDF2L1, UBQLN4, CS, RPS11, HIBCH, UBE2V2, CDK1, SERPINA7, ENSA, RAVER1, ABCB7, CLPP, TMX3, UHRF1, C4BPA, GATAD2B, ATP5F1E, FKBP8, CDC34, ACOT9, TFRC, ACSF2, DDRGK1, WDR4, TSLIG3A, UBL5, EIF3M, NUP205, NOC2L, MCMBP, NDUFB5, NLN, FAF2, TXNRD2, PNPO, RAD21, BANF1, ANXA6, PNPT1, SF3B4, TSPAN6, DLAT, DBI, SRPK2, DNAJB6, IL17RA, NRF1, HSPA1L, ATP5MK, MPC2, HSP90B1, XPO5, VPS26B, ACAN, SPC25, SEPHS1, IDH3B, ABI1, MRPL55, RPL9, FAM162A, XPOT, MDH2, YARS2, IFT25, RPL17, NDUFAF4, ZNF428, CPT2, TIMM10, CANX, SPTLC1, PSME3, MYO16, COX7A2, XRCC1, WBP11, PRPF38A, RBM12B, GRSF1, FUCA2, ACADM, CIAO2B, SNX8, F9, AFDN, EBP, HSPA13, ASPH, GTPBP1, VAMP3, SEPTIN7, RALA, MAGOH, TBL3, PLS1, RRP1B, GPHRA, PITRM1, HAT1, NUCKS1, H1-5, UPF3B, THUMPD1, ACAA2, ZNF789, RNH1, FKBP1A, CSRP1, AGPS, H2BC12, CISD2, NXF1, SPIN1, MAGED2, P4HB, COMT, RBM3, ARMC6, RAB11FIP1, GOT2, MPI, MMAB, HMGCS1, DHPS, NARS2, UGGT1, SPTAN1, CHAF1B, PDS5B, RPL7A, MRPL4, STT3A, RPL19, UQCR10, SURF4, H3-7, SLC4A1AP, NIPSNAP1, EXOC7, PDXP, SACM1L, DCD, PYCR3, CDC123, DDX21, CHTOP, PLK1, POLR2H, SAFB, PFN2, ARFGAP2, DHRS7, PAPSS1, DIAPH1, NCLN, ECHS1, DNAJA4, OSBPL8, AURKB, NIFK, AKAP12, VDAC1, ZC3H11A, TMED4, HEXA, MAGT1, CTNNA1, NDUFS4, ARL6IP5, FGA, SLC37A4, A1BG, DDX27, TMED10, HMGN2, SHMT1, IKBIP, TMEM181, STX12, FMOD, ACOT13, RHOG, MTPAP, IRS4, LGALS1, SAFB2, ARL1, UBE2S, ATP5F1A, POLE4, MGST3, TXLNG, GC, TUBB4B, CLPTM1L, SLC2A1, RPL35, MRPL14, UBXN7, ECI2, PRKRA, GADD45GIP1, GBA1, H3C1, MRPS6, SNX1, MRPL19, NDUFA13, EBNA1BP2, KRT1, ATP2A2, GINS4, MAT2A, TXNL1, ARL2BP, SPC24, NCDN, FKBP2, CTSA, H2BC26, SLC1A5, NOSIP, UQCC2, MAP3K8, CAPNS1, NDUFV1, RPN1, GPKOW, FOXK1, ISOC1, ACAD9, NDUFB1, RBP4, FERMT3, TMEM205, HEXB, CHMP3, MAP1LC3B2, SKP1, CSTB, UGDH, DUT, UQCRB, EIF4EBP1, MRPS7, EMC8, PRDX4, NDNF, RANBP2, PSMD10, SCAMP3, ELP3, ACTA2, H2AX, YBX1, DPM1
